Paper: PMC3139214
Gene lists read by software from the paper's tables and supplementary files (Rummagene). Names were converted to human gene symbols, whatever the organism studied; row order is not kept.

Column: fnsys-05-00059.nxml--Nearest
Caption: Genotype data at **2**  Genotyped polymorphic lociTSNAXDISC1GABRA2SLC6A3CNR1DCDC2DDCDBHDRD4BDNFDRD2CHRNA7CHRNA5SLC6A2SLC6A4COMT
Genes (16): BDNF, CHRNA5, CHRNA7, CNR1, COMT, DBH, DCDC2, DDC, DISC1, DRD2, DRD4, GABRA2, SLC6A2, SLC6A3, SLC6A4, TSNAX
